Paper: PMC11653402
Gene lists read by software from the paper's tables and supplementary files (Rummagene). Names were converted to human gene symbols, whatever the organism studied; row order is not kept.

Column: mt4c00076.nxml-Table_1-Gene
Genes (7): MRC1, MMP9, ZEB1, GAPDH, IL10, SNAI1, NOS2
